Paper: PMC3040708
Source: Rummagene, which extracts columns of genes from supplementary tables. Genes are given as human symbols even where the study used another organism, and not in the table's order.

Column: 1423-0127-18-13.nxml--Protein_ID
Caption: we found that protein spots mainly appeared in the section of the pI values **3**  List of proteins that showed a decreased (down) or an increased (up) trend (p > 0.05) in the lesion center of the injured spinal cord from the subacute (day 14) SCI group when compared to that detected in the acute (day 1) SCI groupFSCN1CH60PDIA3SERATHICALDOALDHBMDHCCAH2GATMACONKCRMPGK1TBA1BTBA1ADPYL2DPYL5DLDHCATASPA3KSTIP1AMPLHSP7CLGULTCTPPDIA1PARK7TCPBEF1A1IDHCLDHADDAH2PRDX1PRDX6GRP78CATBCATDPEBP1RANERP29PSA1
Genes (22): ALDOA DDAH2 DLD EEF1A1 ERP29 FSCN1 GATM HSPA5 LDHA LDHB P4HB PARK7 PDIA3 PEBP1 PGK1 PHGDH PRDX1 PRDX6 RAN STIP1 TPT1 TYRP1
